Gene lists read by software from the paper's tables and supplementary files (Rummagene). Names were converted to human gene symbols, whatever the organism studied; row order is not kept.

Genes (212): AACS ABHD4 ACLY ACSL3 ACTL9 ACVR1 ADIG AHDC1 AKAP12 ALDH1L2 ALPK1 ANKRD1 AP1G1 ARF4 ARHGAP27 ARHGAP29 ARHGEF39 ARID5B ASCC1 ATP1B1 ATP1B4 BAX BCAS4 BTC C12orf43 CALM1 CASTOR1 CCDC150 CCDC186 CCDC88C CCDC91 CDS1 CEP170 CFAP96 CHM CIT CIZ1 CLN6 CLTA COPA CRISPLD2 CTDSPL DCAF17 DDO DECR1 DESI2 DGCR8 DHCR24 DLD DMTF1 DRAM2 DSTN EID1 EIF4G3 ELP4 ENPP1 EP400 EPAS1 EXTL1 EZR FABP4 FANCE FBXL22 FCN2 FER1L5 FHL5 FKBP5 FNDC3B FOS FOXE1 FOXN3 FRMD4B FYN FZD10 GBP1 GBP2 GBP4 GCLM GMDS GMIP GNAZ GOLGA3 GPC3 GZMK H2BC5 HEATR4 HEATR5B HLCS HNRNPH3 HSPA2 IFIT1 IGFBPL1 IGSF8 IKBKB IL20RB ISG15 KCNJ2 KDR KIAA0753 KLF12 LIMD2 LIMS1 LTBP2 MACF1 MBP MCUR1 MDGA1 MEF2A MEST MGST2 MMP16 MMP2 MOCS1 MORC4 MOSPD2 MPZL1 MRPL14 MSH2 MSI2 MSMB MSRB3 MTHFD1L MTUS1 MYH1 MYH7 NANOS1 NAT1 NCOA6 NGB NHLRC3 NOL4L NPAT NR4A2 NUDT4 NUFIP1 NUP188 OAZ3 OSBPL1A PAK4 PNMA1 POLR3H POPDC1 PPIA PPP1R12B PPP1R3B PPP1R9A PRDX3 PRPS2 PSAP PSAT1 PTH1R PTPRU RAB11A RAB28 RAD51 REEP5 REST RET RGP1 RHCG RIMBP2 RPL14 RPL23 RPL6 RPS19 RPUSD3 SCT SCUBE3 SEMA4A SERPINA1 SERPINB8 SF1 SHISAL1 SLAMF6 SLC35A2 SLC35A5 SLC4A11 SMG5 SPARC SPIRE1 ST8SIA4 STARD4 STIL STK10 SYNGR1 TBC1D7 TCEANC2 TCF12 TET1 THBS1 TM9SF3 TMEM167B TNFRSF21 TNNI3 TOR1B TTC13 TTF2 UAP1 UBAP2L UROC1 VSIG10 WASHC2A WDR46 WWP1 YWHAZ ZC3H11D ZFAND3 ZFPM2 ZGRF1 ZNF501 ZNF644 ZSWIM3
Column: 12864_2019_6010_MOESM4_ESM.xlsx-Suppl_File_4-Unnamed_1
Caption: into Additional file 2 for RFI-BV, Additional file 3 for FCR and Additional file **4**  Top-ranked genes contributing to FCRe prediction (XLSX 33 kb)

Genes (219): ABHD5 ABTB2 ACTB ADNP AKAP12 AMER1 AMHR2 ANGPTL1 ANKRD1 ANKRD42 APBB1IP AR ARF3 ARK2C ATE1 ATP1A4 BCL2 BLCAP BNC2 BRIX1 C15orf40 C19orf38 CA2 CAPN2 CBY1 CCDC69 CCND2 CD40 CD44 CDKL2 CEP95 CNN1 COL8A1 CREBRF CSRNP3 CTSC DIPK2A DMTF1 DNAJC9 DPYD DRC9 DYNLL1 ECHDC1 EIF4A1 EPB41L3 EPHX1 EZR F10 FAM171B FAM193B FAM3C FAM43A FAM43B FCN2 FKBP5 FRAS1 FUT2 GAST GATA6 GIGYF2 GLIPR1 GPCPD1 GPR137C GPR153 GRB10 GRK2 GTPBP10 GUCA2A HBEGF HDAC5 HIBCH HIVEP1 HMGXB4 HOXD3 HR HSPBAP1 ICE2 IKBIP IL4R ILRUN INS-IGF2 IRF2BP2 IRF2BPL JPH4 KAT6A KCNE1 KDM5B LACTB2 LAMA4 LAMTOR5 LAPTM4B LCORL LGALS3 LGR4 LPCAT2 MACF1 MAP2K5 MBTPS1 MCU MERTK METAP1D MGAT4A MGP MIGA2 MVB12B MX2 MYBL2 MYO5A NAGK NCOA6 NFIB NFX1 NGB NLRP3 NPEPL1 NRP1 NTN1 OASL OAZ3 OSBP OXNAD1 PCGF6 PDGFRB PDK1 PDZD2 PFDN4 PHF11 PHKB PIK3R1 PLA2G4A PMM1 POLA2 POR PREB PSEN1 PSTK PTPDC1 PTPN21 PURB PWWP3B QDPR QRSL1 RAB11FIP5 RALY RANBP17 RASL11B RBMS1 RBP1 RBP7 RBPMS RCBTB2 RFLNA RIPPLY1 RMND5B RNF115 ROR2 RPGR RTN4R RYR2 S100G SALL2 SAMD4A SART3 SCD SDR39U1 SELENOM SELENON SERINC3 SERPINE2 SHPRH SLC16A12 SLC1A3 SLC25A37 SLC30A3 SLC35A2 SLC3A2 SLC41A1 SOBP SOCS6 SPEN SPIDR SPTBN1 SRPK3 SYNE2 TCHP TET2 TGFBR3 TICAM2 TIPARP TMEM145 TMEM161B TMEM201 TNFRSF21 TOMM34 TPI1 TRIM36 TRIM38 TRIO TRIP4 TSKU TSPAN1 TULP3 TWF1 UBASH3B UGDH UROS UTP11 VWA7 WDHD1 ZFAND3 ZFPM2 ZNF280D ZNF443 ZNF512 ZNF608 ZNF644 ZNF704 ZNRF1 ZSCAN4
Column: 12864_2019_6010_MOESM2_ESM.xlsx-Suppl_File_2-Unnamed_1
Caption: called very important variables in prediction (VIP) for these traits. Conditional accuracy parameters (RMSE, R**2**)  Top-ranked genes contributing to RFI prediction (XLSX 36 kb)

Genes (23): ACACB AKAP12 ATP1B1 BLCAP CD40 CSRNP3 EZR FKBP5 FRAS1 FYN HSD11B1 IGF2 IL4R PDZD2 PHKB PSEN1 RPL6 SERINC3 SERPINA1 SOCS6 TFG TMED3 UGDH
Column: 12864_2019_Article_6010.nxml--RFI_line
Caption: predict FE traits with very good accuracy (RFI-BV: R2 = 0.73, FRC: R2 = 0.7**6**)  Top contributing genes to the linear prediction of feed efficiencyGeneFKBP5MUM1AKAP12PHKBSOCS6FYNTFGTMED3ILR4FRAS1

Genes (8): AKAP12 FKBP5 FRAS1 FYN PHKB SOCS6 TFG TMED3
Column: 12864_2019_Article_6010.nxml--FCRe; 12864_2019_Article_6010.nxml--Unnamed_4
Caption: predict FE traits with very good accuracy (RFI-BV: R2 = 0.73, FRC: R2 = 0.7**6**)  Top contributing genes to the linear prediction of feed efficiencyGeneFKBP5MUM1AKAP12PHKBSOCS6FYNTFGTMED3ILR4FRAS1

Genes (260): ABI2 ACACB ACAN ACAT2 ACBD6 ACTC1 AK5 AKAP1 ANKRD1 ANKRD42 ARF3 ARHGAP17 ARHGAP21 ASAP1 ASB13 ASH1L ATP1B1 ATP2A3 ATXN7L3B BAG3 BCL2 BLCAP BMPER BNC2 C15orf40 C1QTNF1 C1QTNF3 CALD1 CAPRIN2 CCDC146 CCDC91 CCM2 CCNK CD68 CD84 CDADC1 CEMIP2 CEP290 CEP85L CFAP36 CHD5 CHGA CHIC1 CHRNA1 CHSY1 CLDN10 CLDN11 CNKSR3 CNN1 COASY COL27A1 COX19 CPED1 CPLANE1 CPNE1 CPT2 CREBRF CSRNP3 DBH DCP1A DMTF1 DMTN DNAJC3 DOK3 DSP EDA EMX2 EPHX1 ESF1 EZR FAM43B FEM1C FKBP5 FOXN3 FRAS1 FSHB FST FUT1 FXR2 FYN GALNT2 GAS6 GATA6 GFPT1 GLG1 GMDS GNAQ GNAS GNRHR GPD1L GPR153 GSTT1 GZMK H2BC5 HAO2 HECTD2 HIPK1 HNRNPA3 HOMER1 HOXD3 HPCAL1 HSD11B1 HSPA2 HSPD1 HTR4 HYLS1 IGF2 IL4R IMPA1 INS-IGF2 IVNS1ABP JMJD1C KAZN KCNAB1 KCNJ2 KDM3B KLF13 KMT5A KRT79 KRT8 LAMA4 LDLR LGALS4 LIFR LYN MACF1 MAF MALT1 MAP4K4 MBTPS1 MEF2A MEGF9 MMRN2 MS4A8 MSN MTHFD1L MTIF2 MX2 MYCBP2 MYF6 MYO1B MYPOP NATD1 NDC1 NES NLGN3 NREP NRP1 NTN1 NUAK1 OLR1 OVGP1 OXR1 PALMD PAM PCYOX1L PDE3A PDZD2 PFDN4 PHF20L1 PHKB PIK3C3 PLEKHA6 PLOD2 POPDC1 POR PRDM1 PRKG1 PRRC2A PSTK PTEN PYGL PYGM QRSL1 RAB28 RASL11B RBP1 REEP2 RIC8B RIMKLA RNASE10 RND3 RNF111 ROBO1 RPGR RPL22L1 RPL6 RPS13 RPS4X SAMD4A SATB1 SCNM1 SDR39U1 SDS SELENON SEMA4A SEMA6C SERINC3 SERPINA1 SETBP1 SEZ6L2 SH3BP5 SIK3 SLC30A9 SLC41A1 SMAD3 SMURF1 SMYD4 SNRK SOCS3 SOCS6 SORBS2 SOX6 SPINDOC SPOPL SPRED1 SSH2 STRN SUCLG1 SUPV3L1 SYNE2 TECTA TFG TGFA THRB TICAM2 TIPARP TLK1 TMCC1 TMED3 TMEM181 TMLHE TPI1 TRIM38 TRIM46 TRPT1 TTC9 TTN TXNRD1 U2AF2 UBE2J2 UBE2Q1 UGDH UROS USP32 USP9X VEGFD VMP1 VTI1A WWP1 XCL1 XPR1 ZCCHC7 ZFYVE1 ZGRF1 ZNF280D ZNF3 ZNF391 ZNF443 ZNF644
Column: 12864_2019_6010_MOESM3_ESM.xlsx-Suppl_File_3-Unnamed_1
Caption: scores in prediction models were provided into Additional file 2 for RFI-BV, Additional file **3**  Top-ranked genes contributing to FCR prediction (XLSX 38 kb)

Paper: PMC6697907
